Gene lists read by software from the paper's tables and supplementary files (Rummagene). Names were converted to human gene symbols, whatever the organism studied; row order is not kept.

Genes (5): TRPC6, TRPV4, TRPM7, TRPM4, TRPV2
Column: OMCL2020-7289194.nxml--TRP_channels
Caption: and humans (Table 2) and their pharmacological interventions targeting TRP channels for corresponding diseases (**Table 3**)  General features and pharmacological interventions targeting TRP channels in neurological diseasesTRPC subfamilyTRPC6TRPV subfamilyTRPV2TRPV4TRPM subfamilyTRPM4TRPM7TRPA subfamily

Paper: PMC7492880
